Paper: PMC11354786
Source: Rummagene, which extracts columns of genes from supplementary tables. Genes are given as human symbols even where the study used another organism, and not in the table's order.

Column: ijms-25-08565.nxml-Table_3-Gene
Genes (5): COL1A1, TNFSF11, VDR, CALCR, TNFRSF11A
